Source: Rummagene, which extracts columns of genes from supplementary tables. Genes are given as human symbols even where the study used another organism, and not in the table's order.

Genes (20): CD247, CD27, CD3G, CD70, CD79B, CIITA, CXCL12, CXCR4, IFNG, IL15, IL3RA, IL6, IL7R, IRF4, IRF8, ITGAV, ITK, LAT2, PVR, TNFSF4
Column: genes-13-01986.nxml--Gene_Symbol
Caption: were identified as hub genes, such as CD247, PVR, IRF8, CD79B, CD70 and TNFSF4 (**Table 2**)  The top 20 hub genes identified by cytoHubbaCXCR4CD247CXCL12IL6CD70CD27CIITAPVRLAT2ITGAVIL3RAIRF8CD3GIL7RTNFSF4IFNGIL15IRF4CD79BITK

Paper: PMC9689715
